Paper: PMC11965419
Source: Rummagene, which extracts columns of genes from supplementary tables. Genes are given as human symbols even where the study used another organism, and not in the table's order.

Column: 41598_2025_Article_95574.nxml-Table_2-Gene
Genes (18): JAG1, P4HA2, TMEM231, CRYBB3, TSPAN12, OTX2, EYS, GSN, POLA1, PRPF6, COL2A1, AIPL1, WDR36, COL11A1, HK1, RP2, PDE6B, COL5A1

Column: 41598_2025_Article_95574.nxml-Table_3-Variant
Genes (22): OTX2, AIPL1, TMEM231, CRYBB3, CACNA1F, OAT, WDR36, EYS, USH2A, P4HA2, RP2, JAG1, COL2A1, HK1, TSPAN12, PDE6B, COL5A1, RPGR, GSN, COL11A1, PRPF6, POLA1
